Paper: PMC7341233
Gene lists read by software from the paper's tables and supplementary files (Rummagene). Names were converted to human gene symbols, whatever the organism studied; row order is not kept.

Column: animals-10-01011.nxml--Variables
Genes (5): EED TRDN DMD CPD OMD
